Paper: PMC4906352
Source: Rummagene, which extracts columns of genes from supplementary tables. Genes are given as human symbols even where the study used another organism, and not in the table's order.

Column: srep27566-s2.xlsx-DATA-GENE_SYMBOL; srep27566-s2.xlsx-TABLE-Table_S1_Two_hundred_and_five_hits_identified_in_cells_that_control_BCG_infection
Caption: Supplementary Information
Genes (199): AASDHPPT ABCA13 ABCB10 ABCD1 ACADS ACVR2A ACY1 AGPS AKAP10 AKR1A1 ALG11 ALMS1 ALOX5AP ANKFY1 APOL2 ARF6 ARRB1 ASAP1 ASAP2 ATG4B ATP6V1E2 B3GALT6 BCL2L14 BDNF BECN1 BMP4 BNIP3 C8G CAPN3 CASP6 CBX5 CCL3L1 CCNC CCR4 CD2BP2 CDC16 CDC34 CDC7 CDNF CELSR1 CHMP1B CHRNA2 CREBBP CXCL11 CYP1B1 DBP DCLRE1A DCT DDIT3 DES DGKG DHFR DHRS2 DLX6 DMGDH DPM2 DPYD EFNA4 ENO1 EPHX2 ERN2 ETFA FGF11 FOSL2 FOXH1 FSHR GBP1 GCM1 GDI1 GDI2 GHSR GIP GK2 GLI4 GLRX GMPPB GPT2 GRB7 GRM8 GTF2A1 GTF2H2 GTF2IRD1 GUCY1A1 GYG1 HELB HLA-DOA HLA-F HMOX2 HNMT HRAS HRH4 HSF2 HSPA5 HTR6 IARS2 IFI16 IFI27 IFI30 IFI44 IL17RB IL2RA INHBB IRAK4 KCNJ9 LAMTOR5 LAT LDLR LPAR6 MAGI3 MAN2C1 MAP2K5 MAP2K6 MAPT MBP MCM10 MCM7 METTL2B MGAT4B MIF MR1 MSH2 MYD88 NDUFA10 NDUFA5 NDUFS8 NEU1 NFATC1 NFATC2 NOD1 NQO1 NR1H4 NSDHL NSMCE2 NTF3 OAS2 OTUB1 P4HB PAF1 PAX2 PAX5 PCNP PDGFB PEBP1 PIGG PIGX PIWIL2 PLA2G1B POLR1G POLR3B POU2F2 PPARGC1A PPP1CC PPP1R3A PPP3R1 PRDX6 PRKD3 PRMT6 PROX1 PRPS1 PTEN PXN PYGO1 RALGDS RASGRF1 REV1 RPE RPL4 RPS6KB2 S100A6 S100B SIRT7 SKIL SKP1 SLC11A1 SMURF1 SNAP29 SNRPN SPI1 STAT2 STS STX17 STX6 SULT1A1 TGFBRAP1 TIRAP TNFAIP1 TNIP2 TRPV6 TSNAX UBE2L3 UGT1A9 UQCRH VAV1 VAV2 VCAM1 VEGFD WNT6 ZBTB7A ZDHHC8

Column: srep27566.nxml--Gene_Symbol
Caption: of 205 “hits” in our screening are part of or regulate the Nrf2/ARE pathway (**Table 4**)  Hits associated with the NRF2/ARE-mediated oxidative stress responseNQO1CDC34AKR1A1CREBBPPRKD3HRASMAP2K5PGC1αMAP2K6
Genes (21): ACADS AKR1A1 CYP1B1 DHFR DHRS2 DMGDH DPYD ETFA GLRX HMOX2 IFI30 NDUFA10 NDUFA5 NDUFS8 NQO1 NSDHL PIWIL2 PPARGC1A PRDX6 SIRT7 UQCRH

Column: srep27566.nxml--Symbol
Genes (8): AKR1A1 CDC34 CREBBP HRAS MAP2K5 MAP2K6 NQO1 PRKD3
